Paper: PMC2453613
Gene lists read by software from the paper's tables and supplementary files (Rummagene). Names were converted to human gene symbols, whatever the organism studied; row order is not kept.

Column: 1983.nxml--Locus
Caption: As shown in **Table 1**  Type 2 diabetes–associated SNPs for the type 1 diabetes analysisPPARGIGF2BP2WFS1CDKAL1SLC30A8CDKN2A/BIDE/HHEXKCNJ11FTOHNF1B
Genes (8): CDKAL1 FTO HNF1B IGF2BP2 KCNJ11 PPARG SLC30A8 WFS1
